Gene lists read by software from the paper's tables and supplementary files (Rummagene). Names were converted to human gene symbols, whatever the organism studied; row order is not kept.

Genes (121): ABHD11, ADAM17, ADAMTS20, AP3B1, AP3D1, APC, ASIP, ATOH7, ATP6AP1, ATP6AP2, ATP6V0C, ATP6V0D1, ATP6V1E1, ATP6V1F, ATP6V1H, ATP7A, ATP7B, ATRN, BLOC1S3, BLOC1S4, BLOC1S5, BLOC1S6, CREB1, CSF1R, DCT, DRD2, DTNBP1, EBNA1BP2, ECE1, EDA, EDN3, EDNRB, EGFR, EN1, ERBB3, FBXW4, FGFR2, FIG4, FOXD3, FREM2, FZD4, GCH1, GCHFR, GFPT1, GHR, GNA11, GNAQ, GPC3, GPNMB, GPR143, GPR161, HDAC1, HPS1, HPS3, HPS4, HPS5, HPS6, IRF4, ITGB1, KCNJ13, KIT, KITLG, LEF1, LMX1A, LTK, LYST, MBTPS1, MCOLN3, MGRN1, MITF, MLPH, MREG, MTREX, MYC, MYCBP2, MYO5A, MYO7A, NSF, OCA2, PABPC1, PAICS, PAX3, PAX7, PCBD1, PCBD2, PMEL, POMC, PTS, QDPR, RAB27A, RAB32, RAB38, RABGGTA, RPL24, RPS19, RPS20, SCARB2, SFXN1, SLC24A4, SLC24A5, SLC45A2, SNAI2, SOX10, SOX18, SOX9, SPR, TFAP2A, TPCN2, TRIM33, TRPM1, TRPM7, TYR, TYRP1, VPS11, VPS18, VPS33A, VPS39, WNT1, WNT3A, XDH, ZIC2
Column: evp050_Supplementary_Tables_S2-S3.xls-suppl_table_S2-Unnamed_22
Caption: [Supplementary Data]

Genes (175): AACS, ABCE1, ABHD11, ACADM, ACVR1, ADA, AIRIM, APC, ARF6, ASS1, ATG7, ATP6AP1, ATP6AP2, ATP6V0C, ATP6V1F, ATP6V1H, BMP2, BYSL, CACNA1C, CAD, CADM1, CCM2, CCNA2, CCND1, CCNE1, CCT5, CDC37, CDIPT, CDX1, CDX4, CEBPG, CHMP6, CITED2, CLINT1, CLTC, CNOT1, CPSF1, CPSF3, CPSF4, CSTF3, CTDP1, CTNNB1, DCAF7, DDX18, DDX27, DNPH1, EIF3D, EP300, ERBB2, EXOSC4, EYA1, FAM32A, FBL, FEN1, FGF10, FGFR1, FOXM1, GATA4, GATA6, GINS3, GLE1, GNL3, GNPNAT1, GTPBP4, HDAC3, HEATR1, HES1, HGF, HHEX, HINFP, HNF1A, HSPA8, HSPA9, ICMT, JAG1, JAG2, JARID2, KARS1, KLF1, KRI1, LSR, LTV1, MAN2A1, MARS1, MCM3AP, MCM7, MED1, MED12, MED14, MRTFB, MYBBP1A, MYBL2, NDUFS5, NF1, NF2, NFYC, NKAPL, NMD3, NOC3L, NOL10, NOP10, NOTCH2, NOTCH3, NUCLEOLIN, NUP205, ONECUT1, ONECUT2, PAF1, PBX4, PCSK2, PES1, PKM, POLR1C, POLR1D, POLR3F, PPM1K, PPP1R12A, PRPF3, PSMB1, PSMC6, QARS1, RAE1, RB1CC1, RBM19, RBM42, RBP4, RELA, RNF113A, RPGRIP1L, RPL11, RPL12, RPL9, RPLP1, RPRD1B, RPS11, RPSA, RRP1B, RUNX1, RUVBL2, RXRA, SCARB2, SDAD1, SEC61A1, SF1, SKP1, SLC25A5, SLCO1B1, SMARCA5, SOX9, SP1, SP3, SPNS1, SPTAN1, SURF6, TAF1B, TAF2, TAF8, TGFBR3, THOC2, TRAPPC11, TSR2, TTK, TUBG2, UFD1, UTP11, UTP25, VPS18, VPS39, VPS51, VWF, WDR33, WDR36, WNT2B, ZCCHC7, ZMAT2
Column: evp050_Supplementary_Tables_S2-S3.xls-suppl_table_S3-Unnamed_12
Caption: [Supplementary Data]

Paper: PMC2839281
